Paper: PMC12530797
Source: Rummagene, which extracts columns of genes from supplementary tables. Genes are given as human symbols even where the study used another organism, and not in the table's order.

Column: ijmm-56-06-05660.nxml-Table_I-Name
Genes (16): ANO1, LDAF1, NDC1, RTP3, STING1, TMEM106A, TMEM140, TMEM158, TMEM176A, TMEM176B, TMEM205, TMEM25, TMEM45A, TMEM45B, TMEM65, TMEM88
